Source: Rummagene, which extracts columns of genes from supplementary tables. Genes are given as human symbols even where the study used another organism, and not in the table's order.

Genes (5): CCL2 UMOD CHI3L1 EGF HAVCR1
Column: kidney360-4-e1257.nxml--Biomarker

Paper: PMC10547219
